Paper: PMC8961091
Gene lists read by software from the paper's tables and supplementary files (Rummagene). Names were converted to human gene symbols, whatever the organism studied; row order is not kept.

Column: 251_2022_Article_1261.nxml--Gene
Caption: low (OR < 2) for these to be considered as predictive genomic markers (Table **5**)  MAIC score rank of some candidate genes from cited references and respective biological pathways as included in KEGG 2019 (Human)IFNAR2 3CCHCR1TBK1 3TLR3 3RPLP0ACTBPCSK3/ FURINFYCO1IL10RBHLA-BIRF7 3,4UNC93B1 3ACE2IRF3 3IFNAR1 3,4LZTFL1SLC6A20TICAM1 3MAT2BCFL1PLSCR1ApoETNFSF15IKBKGDPP4TYK2BSGABOCCR2HLA-CTMPRSS2IFITM3EMILIN1EMILIN2MMRN1MMRN2GAPDHNEDD4WWP1TNFRSF13CBCL11AFUT2
Genes (32): IFITM3, GAPDH, ACE2, BSG, MAT2B, WWP1, ACTB, LZTFL1, TYK2, RPLP0, ABO, FYCO1, TMPRSS2, HLA-B, IL10RB, HLA-C, TNFSF15, DPP4, BCL11A, EMILIN2, NEDD4, MMRN1, CFL1, CCR2, CCHCR1, MMRN2, PLSCR1, TNFRSF13C, EMILIN1, IKBKG, FUT2, SLC6A20
